Paper: PMC11871282 (part 1 of 14)
Source: Rummagene, which extracts columns of genes from supplementary tables. Genes are given as human symbols even where the study used another organism, and not in the table's order.

Column: 12672_2025_Article_1989.nxml-Table_7-MCC
Genes (20): MRPS26, MRPS23, MRPL55, MRPL57, MRPL50, MRPL42, MRPS17, MRPS33, MRPL52, MRPL39, MRPL48, MRPL38, CHCHD1, MRPL18, MRPL35, MRPS27, MRPL14, MRPL30, MRPL54, MRPS28

Column: 12672_2025_Article_1989.nxml-Table_7-MNC; 12672_2025_Article_1989.nxml-Table_7-Degree; 12672_2025_1989_MOESM2_ESM.xlsx-Cytohubba_statistical_analysis-Unnamed_4; 12672_2025_1989_MOESM2_ESM.xlsx-Cytohubba_statistical_analysis-Unnamed_7
Genes (20): TGFB1, MYC, GSK3B, EGFR, IL10, HIF1A, CTNNB1, TP53, IL6, APP, AKT1, SRC, NFKB1, ACTB, STAT3, IL1B, CSF2, TNF, CD4, IFNG

Column: 12672_2025_Article_1989.nxml-Table_7-Betweenness; 12672_2025_1989_MOESM2_ESM.xlsx-Cytohubba_statistical_analysis-Unnamed_13
Genes (20): HSPA9, TNF, HSP90AB1, TSG101, SCARB2, HDAC4, APP, RPL5, UBA52, TOP2A, TGFB1, ACTB, RPL4, FEN1, EIF4A1, SPI1, YWHAE, MUS81, COL18A1, CD86

Column: 12672_2025_Article_1989.nxml-Table_7-Closeness; 12672_2025_1989_MOESM2_ESM.xlsx-Cytohubba_statistical_analysis-Unnamed_10
Genes (20): HIF1A, IL6, IL10, TP53, CSF1R, STAT3, AKT1, SRC, HSP90AB1, APP, TNF, RPL4, CSF2, EGFR, BECN1, MYC, TGFB1, ACTB, CTNNB1, GSK3B

Column: 12672_2025_Article_1989.nxml-Table_8-MCC; 12672_2025_1989_MOESM2_ESM.xlsx-Cytohubba_ML-Unnamed_4
Genes (20): MYC, H3-3B, ACTB, DNMT1, COL1A1, AKT1, ALB, SNAI1, NOTCH1, JAG1, PARP1, TGFB2, TWIST1, PTEN, BMP2, EGFR, IL6, PXDN, ABL1, FGF10

Column: 12672_2025_Article_1989.nxml-Table_8-MNC
Genes (20): CD8A, PTEN, MYC, EGFR, IL6, H6PD, ACO2, CS, PXDN, AGT, TPI1, ALB, APP, COL1A1, ACTB, GNG7, RPS27A, AKT1, NOTCH1, H3-3B

Column: 12672_2025_Article_1989.nxml-Table_8-Betweenness; 12672_2025_1989_MOESM2_ESM.xlsx-Cytohubba_ML-Unnamed_13
Genes (20): IL6, CD8A, APP, H6PD, RPS27A, POMC, ANK2, CNTNAP2, PTEN, ALB, FLT3LG, COL1A1, ACTB, AKT1, H3-3B, PCDHA4, MYC, EGFR, TRIM28, DLG4

Column: 12672_2025_Article_1989.nxml-Table_8-Degree; 12672_2025_1989_MOESM2_ESM.xlsx-Cytohubba_ML-Unnamed_10
Genes (20): DLG4, CS, TPI1, ACO2, RPS27A, MYC, ALB, PXDN, CD8A, AKT1, AGT, NOTCH1, H6PD, IL6, PTEN, EGFR, APP, COL1A1, ACTB, H3-3B

Column: 12672_2025_Article_1989.nxml-Table_8-Closeness; 12672_2025_1989_MOESM2_ESM.xlsx-Cytohubba_ML-Unnamed_7
Genes (20): AKT1, AGT, DNMT1, NOTCH1, MYC, H3-3B, RPS27A, PARP1, DLG4, SNAI1, ALB, CD8A, ACTB, EGFR, PTEN, FLT3LG, PXDN, H6PD, IL6, APP

Column: 12672_2025_1989_MOESM1_ESM.docx-1-Gene_Symbol; 12672_2025_1989_MOESM2_ESM.xlsx-REGULATORY_DATA-Unnamed_1; 12672_2025_1989_MOESM2_ESM.xlsx-Survival_curve-Statistical_significance_of_survival_curve
Genes (27): IFNG, CD8A, APP, IL10, PTEN, MYC, AKT1, EGFR, CSF2, SRC, H6PD, CTNNB1, TP53, ALB, COL1A1, STAT3, IL6, IL1B, RPS27A, HIF1A, H3-3B, NOTCH1, TGFB1, TNF, ACTB, PXDN, GSK3B

Column: 12672_2025_1989_MOESM1_ESM.docx-2-TFs
Genes (5): ZBTB7A, BPTF, NFKB1, SRF, STAT5A

Column: 12672_2025_1989_MOESM2_ESM.xlsx-Hypomethylated_CpG_sites-GSE33545
Genes (316): GABPA, HOXC9, PLCB3, PPM1F, CUL1, TBX5, UBE2I, RAN, ACTN1, CACNA2D3, AIRE, TFRC, GRIN2B, E2F5, GMEB2, ACTG1, ALDH2, KHSRP, ACTA1, CDK8, PITX1, USP13, KCNQ1, KHDRBS1, SHH, RACGAP1, ZFP36L2, MGAT3, TRRAP, SHB, CDH13, SOCS2, MEF2B, NPDC1, HSF4, SLC12A7, MEOX2, KMT5C, EPHB3, DYSF, YWHAZ, WNT11, ARL2, NCOR2, GFRA2, CSNK1D, PDGFA, RNASEH2B, GRM7, SLC2A4RG, SUPT5H, WNT7A, KPNA3, NAB2, PPP2R1B, MN1, ROR1, CD70, TGFBR2, MAP1B, PTP4A2, BLOC1S1, DUSP9, P2RY6, POLRMT, CEMIP2, ARHGEF7, KMT2C, OLIG2, HSPA5, SMPD3, HOXB6, SLC30A3, CDH3, POU2F1, LRRFIP1, TFAP2C, EGR3, TAL1, TIMP4, NDRG1, BCKDHB, UBTF, RBFOX1, KAT2B, EHHADH, NFIX, LATS2, TLX3, MAP2, HOXD3, GNA13, CLOCK, UBE2B, ABCG1, LYL1, TCF3, OTX2, LGALS1, RELB, CCND1, EBF1, ASIP, DAPK3, ICAM3, GSTZ1, TBXA2R, C1QBP, HLX, RHOG, GSK3B, NKX2-2, MPST, SYT1, DLX4, FDFT1, HOXD13, CYP2J2, SLC17A5, GADD45G, HSPD1, LMX1B, WNT2B, CUL4A, PEX6, KCNIP2, CBX4, ABCD1, XPA, HHEX, MPZL1, SMARCA2, HEXA, RAD51D, PRKCZ, JAM2, PSMA4, CAMK1, FHL3, RFC4, GAS7, LRATD2, MYCBP, CD55, CD40, MMP15, RORA, IRF8, BCL2, FGF18, KL, GAPDH, ELL, TNFRSF21, GNG7, CDH4, POU4F1, MADCAM1, BCL11A, EFEMP1, MED19, PDE5A, GSS, APP, PPP2R5D, NSD3, KCNK5, AKAP11, BCAS3, PRAM1, RYR1, FLCN, NFE2L1, TUBA1B, CLK1, TCF7, AP3B2, CLCN3, STAT3, APMAP, ENTPD2, KCNC4, CFAP20, ITGB4, ADAM11, GRIA2, FHL2, GUCY2D, PROC, KCNC1, JUP, MYCL, ITGAV, NOVA2, DSC3, VWA2, MICA, CDC34, DYNLL1, ELAVL2, CYP2E1, ITGB2, IKZF1, SFRP1, RPH3AL, PSIP1, AP4M1, MAP4, EEF2, COX10, EEF1A1, S100A6, GCDH, CBFA2T3, ADCYAP1, GPR68, CDX2, SH2B2, DIAPH2, NR2F2, ENC1, NUDCD1, MEST, HRK, ACAD8, MAP4K5, BIK, IFNAR2, GNA11, PDXK, SNAPC4, SLC27A1, FOXB1, FASN, CDK5R2, PTPRA, TSC22D1, PRKCSH, DUSP1, TEAD4, PER3, C3, NPY, PDGFB, UBE2G2, FOXA1, FBLN2, MUC4, NMBR, NPR1, GAB1, PREP, UBE2S, MTA1, PF4, DRD1, CDK6, KCNH2, BBC3, B3GAT1, CACNA1G, BTRC, AXIN2, APBA1, DLX2, ID4, EGFR, CD1D, LMTK1, PDGFRA, FZD2, BRD1, LRRC14, HTR1B, MIEN1, WNT10B, MAD1L1, CDK17, PPP2CB, GPC6, RBBP7, MAN2A2, CARD9, RRM2, PTGIS, PRKAR1A, AP3D1, H4C16, GREB1, SMARCD3, ETV5, RGS19, ICAM5, NTN3, CRKL, ABCC2, HOXC11, RNMT, PIK3R3, NFATC2, RPS6KB1, SUPT16H, KCNB1, MAPRE2, GPX4, SNAP91, RPS5, TUBG1, CBS, SLC11A1, FOS, MAPKAPK5, VEGFC, AVP, DOK1, CENPF

Column: 12672_2025_1989_MOESM2_ESM.xlsx-Hypomethylated_CpG_sites-GSE29490
Genes (2209): ELAVL3, EPHA7, CFAP91, NAGA, SOCS2, MGAT3, AIMP2, NSMAF, N4BP2L2, RPS6KA2, LLPH, HGFAC, TRIM4, SUPT20H, PSENEN, SLC27A6, DUSP5, FOXC2, ANKRD45, MAGI2, FA2H, TBXA2R, PCNT, VMO1, SOX2, CA3, LSAMP, MPLKIP, FGF5, SNX33, RASIP1, ENTPD5, PABPC5, BMAL1, ARMCX2, ITGB7, NR1D1, EMCN, DRD2, CHST12, ST8SIA5, STAC2, AIFM3, PAQR9, VIPR2, PCDH11X, INPP5E, TRAF3IP2, GATA2, C16orf46, ATP8A2, TACR3, CRHR2, CD58, WFIKKN2, CSMD1, QRFPR, PLPPR4, ACAP1, TCP11L1, HTRA3, MS4A12, GABRA3, NPBWR1, CHL1, CD109, JPH4, SNTG1, WIPF1, PIGR, MYO1B, GPR143, LBX1, SLC25A35, CHRM2, SLIT1, SPOCK1, LTBP3, RASA1, CD2BP2, NOX4, TTC4, PKN1, CDH2, ZPBP, ZNF677, CORO7, SUPT3H, DRC2, HCN2, KCNJ8, RAB31, ZNF175, EPHA8, IL18BP, PHF21B, COL8A1, ZNF560, CD8A, TSPYL5, LRRN2, NTF4, EBF1, PDE10A, ACOT4, MEOX2, PGM3, SNAI2, PKP1, CACNA1G, DLX1, TBX5, PRKCB, CD6, ABL2, H4C11, ST6GALNAC2, M6PR, TWIST1, ALX4, AMPH, GRP, SLC16A12, CRB2, BTF3, GRIA3, ITPKB, SYTL5, CLIC6, GCSAML, ZC3H7A, NR1H3, RESF1, SPMIP8, H4C9, EDNRB, HCN1, LMX1B, LY86, CD47, PRADC1, GSX2, NFE2L1, IZUMO1, C6orf118, ZNF569, SOX1, NTNG1, ZNF471, SLAMF1, EFNB2, SLC6A15, EMC4, WNT2, DSP, CNTNAP2, SEMA7A, KCNJ6, PENK, ADAMTSL5, EIF3K, NAP1L3, TECR, CDKN2B, PRR5, SNURF, SYCP1, ZNF43, MYO3A, TRMT1, BRSK2, PAPSS1, PYGM, SNAP91, PPFIA3, SFTA2, NRSN2, DCAKD, JRK, UTS2B, PRIMA1, TASL, DUSP1, OPRK1, CDH6, FLT4, CNRIP1, PAQR7, PEA15, DLK1, OTX2, TNFAIP2, ANKLE1, HCRTR2, ASAP1, GJD2, ZNF354B, ZNF804A, HLA-G, TCTN2, TNFRSF8, B3GALNT1, ZNF580, PAG1, PPFIA2, PLXNB1, SOX8, DPP4, CRMP1, TNFSF4, ABI3, NEU1, TTLL10, OTP, BCAR1, MGAT1, AP1S1, KCNA6, SLC35F3, CAMK4, GFRA1, TCN2, NDUFA11, ALDH1A2, KCNA2, OR10H1, ARF5, MYCL, WNT5A, KLF5, GCSAM, NSUN2, POPDC1, SLC5A8, REM1, ZNF365, RCN3, C16orf54, AMPD2, RERG, DCLK1, TMEM61, HPRT1, GRIK1, LAMA2, DAB1, TMEM263, MICU1, TAFA4, FOXD4L4, HPCA, UAP1L1, MECOM, SH3BGRL3, MTNR1B, KCNK3, FAM151B, GPATCH3, GNAO1, CLGN, BIN2, ZNF875, HTR6, IFNK, USP2, PDCD1, ARFGEF1, ZNF662, NDRG4, RIPPLY3, TFAP2B, CD226, ZNF287, HTRA2, B3GAT1, DAW1, FBXO16, NAIF1, GPR83, ZNF132, ATP8B2, THSD1, HYI, MCF2L, ADORA2B, PHLDB3, GLRA3, B4GALT6, HS3ST3A1, BDNF, TBC1D10B, TBCA, LPIN1, DOK5, SLC2A14, CEACAM8, LYSMD2, TBXT, PLD1, GPR6, PABPC3, PPP1R17, PCDHB2, MAGED4, TEKT1, DNAJB6, CYP2S1, PDE1B, BBS4, HAND2, SIN3A, KLHL28, SLC18A1, NDN, MEPCE, SALL1, CIMAP3, MTURN, ADGRA2, PLEKHA4, ZNF540, ZNF442, MUC1, ENPP2, ANTXR1, TAL2, ARL10, PRR3, TUBB8, PDE6A, TRIM16, GPR15, TNNI3, COL5A1, POU3F1, DOC2A, ZNF264, CNBD2, SPIB, FRA10AC1, PLEKHF2, NYX, BICDL1, C1QL1, LMCD1, VSIG2, BSN, POU3F3, SYN2, TNK2, TAF7, PDGFRA, GPER1, NUDT4, RYR2, GRIA2, IGFBP3, HAPLN4, AMY2A, TRIM22, HTR1E, TCF7L1, CD84, EXPH5, SIRPA, HCN4, IGFBP5, SS18L2, KCNG3, ELF1, MYO9B, EDAR, PAOX, KLHDC7B, STIM1, GAS7, CYTIP, COLGALT2, EMX2, LIMS3, ADHFE1, CXCL8, BARHL2, SLC4A11, PCDH11Y, GLTP, MAB21L2, PRKCE, FBXL4, KANK2, LEP, SCTR, NLGN3, AKNA, FADS1, AK5, PABPC1, NEFM, VCPIP1, SSBP3, TRIM74, NRSN1, CDH5, COL12A1, CALML5, CGAS, GON4L, MICU3, ADAM23, GPR180, SLITRK5, RBBP9, MAP2, SNCB, ZNF454, GRM1, MLNR, MUC3B, NR2F1, NFIX, NEFH, HOXC10, ELOF1, ABR, RBMS2, KCNB1, NPAS1, KRT74, BNC2, LRPAP1, KIAA0319L, GABRA4, FASLG, CDC25A, EGFL6, CHST6, SPTBN2, ST8SIA1, RELN, RAB27A, CEP41, ZNF563, RWDD2A, ST6GALNAC4, MOSPD3, WFDC2, SNRNP48, EVI2A, DCHS2, HOXD10, H2BC9, PCDHA13, NKX2-5, CELF3, SNF8, SLC5A2, PDE4B, PLCB1, CORO6, CCDC106, ADCYAP1R1, CIDEB, TMEM52, CLEC2D, USP6NL, INPP5B, PAX3, EGFR, SYCP3, VSX2, FOXB1, TMEM59L, GRM6, GUCY2D, ORC3, DSG4, ADRA1A, CCNA1, KLHL40, PRAC1, U2AF1L4, TACC2, FSTL5, PCDHAC2, VANGL1, KCNA5, SYNPO, WDFY2, CDH9, RSPO3, TRIP12, ABTB2, STRN3, MOS, NOP14, PINX1, ZPBP2, RAD18, COL2A1, CHST1, MAP1A, TCF19, HPS3, HOXD13, CLIP4, POU4F3, PIK3R4, JAM3, MYH11, FLRT2, SYT5, CFAP52, LHFPL2, CDO1, SLC26A7, TRIM9, CD40, PDGFRB, MAMDC2, SLC67A1, BRINP2, RGS7, PDPN, CRABP1, PTPRO, COL9A2, RYR1, MYO16, BMERB1, CHST2, CALCA, ATP6V1B1, ELK3, GNG4, NMBR, CHCHD2, ADD2, DYRK3, HK1, TAGLN, EFNB3, ST14, RHOH, NUP58, IL27, DDX10, SVIL, SCRT1, OGFR, MPHOSPH9, TRPC5, CLDN14, ICAM3, RTEL1, KCNK4, MAFB, SH3BP1, TTF1, PITX2, GJA4, STT3A, LCN12, NMNAT2, CRYGD, DPYSL5, UGDH, JAKMIP1, RAB34, UTS2R, CHRDL2, JDP2, CTSA, CXCL5, LIMA1, AEBP1, SPN, C4BPA, PRR7, HOGA1, LY9, GSX1, CNOT2, PPP1R16B, CADM3, PEG3, LTC4S, RSPH6A, SATB1, RALGPS1, H3C6, CMTM2, GDF10, NEU4, TMTC2, PAX8, H4C12, DAPK1, SIPA1, PCED1B, CDKN2A, IRX2, TMCO4, UNC5C, CNKSR2, CD160, FOXN2, RARRES2, TMEM35A, TRIM29, XYLT1, RARS2, NR2F6, CNTN1, KCNC2, TUFT1, SNRPN, GRM7, CALHM4, BOLL, GALNT17, POU2F2, KCNJ9, KMT2C, CALCR, SOX7, HOXC9, STMN2, PRICKLE1, ZDHHC15, TCF12, MKX, CD48, UNC80, FAM89B, TRPV4, LRRC32, CUL1, PCDHB12, TNFRSF10C, ASAH1, GPR26, NFIA, GRID2, PRDM2, CD248, AP5M1, CAPN12, PTPRN, CCDC14, KLF7, KLHL3, KCNA1, SOX14, SPATA6L, RPL39L, ZNF541, CYP26C1, CLIP3, FZD2, SULT1A3, ALDH5A1, TMEM121B, TRPM3, USP44, PTX3, TANK, CMTM3, CFAP46, LRRC56, PHKG1, CPT1C, NGFR, NR0B1, CYRIB, PROKR2, STAT5B, FZD10, CPLX2, OAF, EHD3, PLAUR, COL1A2, PCDHB15, ELP5, CFC1, TNMD, SLC46A2, TCF21, CHTOP, ADAMTS5, SCUBE1, KNL1, FGF10, ACTA1, ZIC3, LTF, B3GNT5, CDYL, YIPF5, GPR27, CNGB1, UBTF, RNASE4, PIK3R1, ACOT12, WNT10B, SPSB1, KIAA0232, ARHGEF4, LILRB4, JAG1, ADAMTS9, CCL14, PTK7, RTN1, TBX21, KHDRBS2, TRPC6, SYK, BOC, CRYAB, ALPL, FRMPD1, TMEFF2, LDOC1, RBM10, IQCF1, SLC2A1, GJC1, PCDHGB7, FAIM2, NCAM1, CLEC14A, KL, TFG, JSRP1, ZNF254, VGF, LAPTM5, HLA-DOB, SSPN, HSF4, FSTL3, KCNK12, GABBR2, KCNH6, FOXL1, TBR1, H3C3, SPIN2A, SPACA4, VIM, ST6GALNAC5, HBQ1, ICAM5, CHST8, ZMYM2, ATP5IF1, DOCK2, CFAP68, VEGFB, LAX1, OLIG3, LRP1B, OSBPL5, AQP1, SMARCD3, MOB3B, ZCCHC12, PRRG2, MGP, NELL1, TSR1, MSI1, SESN3, GRIK3, MSX1, SEC24B, CCDC178, POMC, LYPLAL1, UGGT2, OBSCN, ATP1B2, YPEL4, BMP15, CCKBR, CSK, APOBEC3C, KLHL1, CELA2A, UCN, JAM2, CPNE6, ADAM10, SOX5, PIP5KL1, PCDHAC1, MGAT5B, WNT10A, CENPQ, DGKZ, GPC6, C11orf16, DAB2, CNNM1, TNFRSF14, ACTL6B, APBA2, KCNT2, SIX4, STRADB, ZNF85, ZFP28, KCNQ3, ALDH1A3, SLC39A2, NOVA1, APOBEC3G, KARS1, ZNF304, HSD17B14, ASB6, SEMA3B, AKR1C2, CACNA1D, WHRN, RIPOR1, ADAMTS13, PHYHIP, ZNF230, EN2, CALML3, C1QTNF5, BCL2, DNASE2, GLT8D1, SLC6A1, CERS4, SLCO1C1, SLA2, HIF3A, TAPBP, TMEM255A, PRLR, SCN5A, GRIK2, ADGRD1, GNRH2, PDHA2, CD200, NAIP, RBP1, CD96, BHLHE22, HSPB6, CD70, GLI4, ERBB4, PRPH, BLOC1S2, HTR5A, DLX5, LGI2, TMC8, MEST, ANGPT2, RIC3, ZBTB7B, KIF25, CARD11, PTGFR, MROH7, SLC8A3, PARVB, MAPK10, TEKT2, PTPRN2, TRAF1, CYB561D2, SLC35G2, GALR2, FBN2, ACOT11, CCDC8, HS3ST2, WT1, BASP1, LHX5, RBP5, MYO1F, MAP3K13, HTR1B, ZEB2, ZNF256, NKX3-2, NALCN, UPP2, NUP88, CNMD, EYA2, ORMDL3, EPHB1, GSTO2, COPS3, CDH22, ZNF91, GALR1, STAT3, MCHR1, NODAL, ADAMTSL3, CLCNKB, SHANK2, ADAM19, TAF1D, PAX7, INF2, TIAM1, HSPA12B, CORO1A, QKI, SLC18A3, KDR, HOXD4, ADRB3, CD27, PBOV1, EGLN3, UGT2B17, NAALAD2, HOXB9, CLEC3B, CIZ1, MAP4K1, PDE1C, TPPP2, ANKEF1, SNCA, ZSCAN16, LIMD2, ADCY7, TCF15, GATA4, HPN, LPA, CALB1, MRTFA, RGS3, ADRA2C, FDX1, VSTM2L, ARID1B, MRC2, HBA2, ZGPAT, A4GALT, KCTD8, LYPD5, NME6, RAC3, TM9SF4, WRAP73, CD34, SLC16A8, EHD4, ST8SIA4, ADARB2, TEX35, TNFRSF25, ENPP3, HOXC13, CAVIN3, PVR, RBFOX1, NRROS, P2RY6, HOXA6, SLC15A3, POU4F1, INTS15, BMS1, LRRTM1, KLHDC8B, SIM1, HCLS1, DCAF10, ADM, BFSP1, GZF1, RGS19, ORAI2, NEUROD4, PCSK2, MAP7, BCAN, SPRY1, KCNJ5, MEIS3, TOX2, FOLR1, UBXN2A, OXR1, KLHL6, TNFRSF17, RAB37, MRGPRF, EMILIN3, PRDM12, BIVM, ZFP82, RB1, PKIA, LY6G6C, DMRT2, PXDN, RUSC2, SMPDL3A, PTH2R, KCNH7, C3orf62, GATA5, ABCA3, GAL3ST3, BNIP3, RUSC1, DBN1, FXYD7, TUBB2B, EPHB3, PLCE1, LHX1, LIMK2, DKK2, SLC2A11, IFFO1, CEP85L, ZMAT3, CTNND2, SORCS1, USF2, PTF1A, FLT3, BMP3, CASR, ZNF625, DLEC1, NR2E1, CSF2RB, DSE, ZNF549, ISYNA1, MYO5A, SLC51A, LAMA1, ITGA2, C6, ELOVL2, FIBCD1, COL4A1, SLITRK2, DLG4, EPN3, TRERF1, ZNF570, SERPINE1, NRDE2, EPHA5, LTK, TLCD1, MOXD1, DGKG, BHMT2, MESP1, EDN1, HDAC10, BTBD2, LRAT, ADAMTS19, TMEM74, GDF7, CHML, TTC5, GPD1, GFI1B, HOXB4, TRPM4, CHODL, CCL23, COL16A1, STX1B, HCRTR1, FANCE, MAPK12, SLC13A5, ADAMTS1, GNAS, ZIC5, HPSE2, PTGIS, HSPA1A, SHOC2, ADAMTS3, TNNI1, ZNF583, VNN2, EXTL1, KCNE2, MRPL12, RXFP3, SHCBP1, SCOC, RORA, CEP15, ST3GAL4, ABCB8, PHACTR3, SLC6A2, PCDH17, HCK, FAM110A, C2CD2, DNAI1, ZNF546, KCNS2, CACNA2D2, ABCB9, CD101, PHOX2B, SCARF2, KCNQ1, GUCY1A1, ADAMTS8, FMNL1, NEURL1, RASAL2, GPR75, DPYSL4, PAX9, MEGF11, PPM1E, AQP3, PDRG1, XKR6, GPX3, TBX1, POLR3E, NKAIN4, CARD8, SLIT2, TAMALIN, MIPOL1, PTPRM, ARHGEF1, TXK, SSX1, ENKD1, FEV, EPDR1, TPM4, GNL2, ICAM4, EPHA10, ZNF550, LATS2, FLI1, LAMP5, MSRB3, PLEK, THRAP3, GFRA3, KCNA4, GPR34, PYGO1, CCND2, OTOP3, RXRG, FKBPL, MC1R, FEZF2, ADCY1, HTR7, ISG20, FUT9, EIF2S2, ZNF639, MCHR2, CRH, RORC, ZIM2, AGA, HHEX, CLMP, CTBP2, SYT6, TACSTD2, RAPGEF1, CDK18, TACR1, DNAJA3, BCAP29, PARD6A, SMOC1, SLCO3A1, SLC25A47, NETO1, NANS, PCSK5, TIGIT, APOBEC3B, COMP, LY6H, NKX6-2, CDC42EP4, AHRR, LRP2, ZFHX3, PDE4C, NOL4L, TSPOAP1, PTPRJ, NT5C1A, FES, DCAF12L1, IPO8, SLC25A17, BEX1, CES2, EOMES, PTPN20, TBX4, SARAF, PTGER3, CYP4B1, PPP3CB, CPNE5, OPRM1, SDC2, ARX, NETO2, CDSN, MASTL, PGLYRP1, AKAP12, MRPL21, PRRT1, ALPP, LCAT, DNM3, KCNQ2, ADAP1, CYBC1, SPAG6, PEX5L, AGTR1, ARHGEF25, NRCAM, EFEMP1, GGCT, SCGB3A1, ST6GAL2, TRPV3, SOX21, HTR2B, TP73, FRMPD4, LIMK1, NEUROG3, SFRP2, SCNM1, CSMD2, SLC32A1, CXCL14, LMX1A, RFFL, ITGAE, GRM3, CXCL12, FGF1, SEMA3F, CBLN2, ZNF354C, DRD5, SMARCA1, S100A3, MME, VGLL2, SERP1, TF, CYYR1, TTC39B, PHYHIPL, OSGIN2, SNAP25, TMEM130, ADGRL2, STAC, GLI3, SMPD3, PDE8B, SLC33A2, SOX3, SULT4A1, AKR1B1, ZFYVE1, IFITM2, GNG8, NPAS4, CHRFAM7A, TCL1A, NFATC2IP, NMRK2, ECSIT, SYNCRIP, KIRREL2, CTSZ, MXRA5, DCHS1, ISL1, VSNL1, FBXO2, KCNQ5, BAX, PCDHB5, PMP22, CATSPERT, SLCO4A1, EXD2, SYT4, NTRK1, ITGA4, GLRB, GARNL3, H3C1, NRG1, JPH3, RASL12, GHSR, FGF12, CITED1, RASSF2, NCKAP1L, CPXM1, CYGB, DGKI, ELOVL4, CARTPT, BARHL1, TMEM71, SCNN1B, ITGA9, CBS, STARD3, ASTN1, SORCS3, ADAM12, RRAGD, BAALC, HOXD12, PROM2, EDIL3, BTG4, GRK1, GRIA4, RBM24, PBX1, EPHX3, PFN4, CCND1, HMG20B, CYP3A43, RND2, NTSR2, MATN1, PIK3CD, ZNF667, SCARA3, COL4A6, EEF1A2, H2AC4, CCDC22, GFPT2, DIRAS1, SLC16A11, FGF2, RUNX1T1, ODAD2, SLC6A7, DAB2IP, FAM20A, KRT72, SPART, F2R, GPM6A, MPG, CACNG3, WASF3, POU2AF1, BCAT1, DYNLT5, SOCS1, ZFP41, CA4, TLX3, MCAM, ARRDC4, POU3F4, MAGEH1, ACCS, TXNDC17, SLAMF8, AOX1, GLT8D2, RNF182, MAGI1, DHRS3, PALM2AKAP2, PODN, RUNX1, PDLIM4, ZBTB37, NUP93, OR2L13, ASF1A, GLYCTK, ACTL7A, TM6SF1, LSM14A, DYDC1, SH3GL3, ZNF165, SLC18A2, NPY5R, ARAP1, SEMA3E, SLC26A11, FERD3L, EMX1, CHRNA9, SYNE1, HDAC11, ALKBH8, SERPING1, LIN28A, COLEC12, ATP10A, NME5, DIPK1B, TNFSF12, ARF6, EVC, BTBD3, CELA3A, RAB3C, VAV3, HYDIN, CSMD3, DOCK1, LAMA5, FGF14, PDGFD, APC, TCF3, MCC, STK33, CDH12, SLC7A3, PROK2, ASTN2, PLD5, NRF1, PEG10, SMAD6, MDFI, GJB4, CDS1, PEX6, PRDM14, GSDME, NPFFR2, CPXM2, VEGFC, TRIM17, NGF, PLEKHA6, BCL2L12, MYOCD, EML1, NPR3, CABP1, ALOX15, GLT1D1, CRISPLD1, SMARCAD1, ADAMTSL1, B3GNT6, FKBP1B, DNAJC6, ST6GAL1, GNG11, CHRNA4, PHTF1, ZNF681, RAMP2, ONECUT1, FCF1, SCT, IGF2, TUBB2A, RGS14, ESR1, DZIP1, CLDN9, MYEF2, TUFM, ADRA2B, KCNG1, TSPAN15, THY1, DMRT1, CRIP3, BEND5, ZNF385D, NPTX2, ZNF623, PLAAT1, ALKAL1, SLIT3, THRSP, PGD, OAS1, XCL1, KCND3, OPCML, TBX2, CAB39L, CRYBB3, PTPN7, SOX30, STOM, ZNF285, BDH1, GPRASP2, PRLHR, RNLS, TTYH2, VCAN, FOXE1, LCK, PCDH7, MRPL10, RPS27A, CLSTN2, SLC22A2, SCUBE3, RECK, H3C4, SGPP1, WNT1, AR, CHRDL1, ZNF559, MT1F, PAK5, NME4, PPM1M, CRISP2, SOX11, MAP4K2, LRFN5, NTSR1, DYRK1B, TRPA1, CUX2, B4GALT2, PXDC1, CTPS1, H4C6, FBXL16, PCDHB1, GRIA1, KCNB2, SLC17A8, SYT9, EXOC3L2, OSTM1, H3C7, SV2A, FEN1, PSD, S1PR3, ADAM8, RNF216, MYCN, AARS1, FERMT3, NFYB, SLC35H1, ZBTB8A, CHST10, TMEFF1, GRAMD2B, PLTP, JAG2, CIART, GSC, KCNK10, UGT3A1, WDR17, SLC49A3, MAGEE2, CFAP418, FOXF1, RSPO2, CPNE4, HOXC11, TTC13, VSTM4, ADH5, KCNIP2, GMEB2, NME9, BIK, CKB, PREX2, CYFIP2, ADCY4, MAL, RSPO1, NELL2, GCM2, NTN1, POU4F2, H3C11, KLK15, GAD2, CDK2, SLC6A3, UBE2F, FBLIM1, AGAP1, RSPH9, SSU72, GPR101, THBD, SP140, KCNK17, TUSC3, TRH, RARB, TRHDE, STK32B, CCR8, HLF, SFRP5, ATP7B, RHPN2, CSPG4, NPY2R, RFTN1, TPD52L1, NECAB2, SYNDIG1, TTYH1, INHA, SH2D3C, SLC45A3, NUP107, ADCY3, NPY, TNFRSF11A, PSMB8, PLEKHG2, FOXJ1, LRRC34, NEUROD2, INSM2, MKNK2, SLITRK1, RCOR1, DACH2, DOCK8, PTPRR, CNIH3, YES1, FBRS, ACVR1B, ZNF345, IL12RB2, FBXW10, ARHGAP30, AFF4, IL17F, APOA1, ITGA8, KCNS1, PHOX2A, MAPK13, BNC1, CCDC88A, STRN4, MS4A10, EVC2, RNF144A, GREM1, GPR88, ZNF655, TOMM34, FOXF2, OTULINL, CAV1, ARIH1, GPRASP1, PDP1, WNK3, GPC2, BLK, ZCRB1, BCL6, SOCS3, EGLN1, EN1, GTF3A, GUCY1A2, DMRT3, MED23, CYB5R1, INA, GYPC, WWC1, THBS2, CACNA1A, COL11A1, GABPA, BCL2L10, PLEKHO1, PCDHGA12, FAM43B, LPXN, SPR, RCSD1, KCNC1, TUBB6, KRAS, ITCH, TMEM204, SFRP1, KRT7, SCN4B, ZNF671, DOCK3, ADAMTS2, TEK, FGL2, COCH, NMI, MRPS21, GLUD2, NCR1, THPO, ADCY8, NSG1, MT3, NECTIN1, THBS4, EDN3, POU3F2, PTPRT, KCNJ12, HEYL, PPP1R3C, ATP2A1, CHD5, TNFAIP8, STAR, RFX4, RNF213, RFK, MGAT5, ATP9B, ENG, FUT1, PREX1, SLC22A16, DAAM2, IL11RA, NEUROG1, KCNC4, TSACC, SOCS6, NDRG2, DIDO1, GPR12, MARK4, SCRT2, CDHR1, POLR3D, LRRC4, TPT1, TUBGCP5, KCNMB3, PACSIN1, TRNT1, ICOS, TFPI2, CYP1B1, RYK, GABRB3, PCDHGC4, CELSR3, IRF4, SRGAP1, MTMR9, TAL1, ASB2, VSX1, SMCR8, SMO, RORB, NQO2, PCDHGC3, ZIC1, FUT8, VWC2, CHMP4C, COL19A1, SPSB4, CACNG6, OLIG2, NCAM2, CTDSP2, TSPAN12, CD79B, HDAC3, TGFBR3, VRTN, SLC22A7, SSTR4, PODXL, PITX1, EPO, NAV1, ADCY2, TRIM69, FAM47B, ANKRD60, NOS1, ZSCAN1, BHMT, IRS4, RCAN1, GNB4, RNF152, PRSS3, CHAT, SLC1A2, RPH3A, CERS2, SYNGR1, HASPIN, FADS2, SIT1, RASSF5, CFAP100, TSC22D3, C5orf15, SLC6A5, ST3GAL6, TIMP2, TRIM38, RAB6A, COL23A1, PLCD1, CYTH3, BCO2, DPYS, FGF3, TNFRSF1A, BSDC1, SPDYA, NEUROD1, H2AC18, ANKMY2, LIG4, ETNK2, TMEM25, CD37, PRPSAP2, DCC, VILL, GPX7, FOXM1, TGFB3, CDH13, CSF1R, KCNE1, KLF8, ZNF154, TLL1, DUSP15, COASY, FSCN1, CDH3, FCMR, HLTF, DMXL1, LTBP2, ELMO1, C14orf132, TNFRSF11B, RHOV, ARHGEF12, ADRB1, EPG5, ECEL1, CDH8, KIF5A, FBLN2, COL14A1, GLRX5, TAFA2, HCRT, GRIN2B, ATP2B1, SPATS1, MYOD1, PSTPIP1, PSMA4, H4C13, GLP1R, SCG2, WRN, SH3GL1, TCERG1L, MMP16, DRD4, GGN, CHFR, GABRG2, RASL10A, UTF1, HELZ2, EDC3, PHYHD1, HOXB2, NTRK3, LDB3, PAMR1, CD38, ATP13A2, KIFC3, TCF4, UGT3A2, OXCT2, PLXDC1, PYDC1, ZNF35, MSC, CERS6, PAK2, DNM2, RAX, NEFL, TNFSF18, TGFB2, LGI4, GDAP1L1, SARM1, EFS, SPOCK2, FOLH1, FUT5, TBC1D10C, CCN5, ZNF134, PHF3, ZSCAN18, REEP2, SOX17, ASIC1, TERT, KRT15, SPAG5, RUNDC3A, CXCR5, H2BC3, DPP8, PMEPA1, ARHGEF16, MGMT, ANXA6, KCND2, MCF2L2, ZNF177, IL37, CIDEA, GSTM2, U2AF1, TRPC4, PRKAR1B, AP3B1, RASGRF1, SYNGR3, HOXA2, RNF207, TEF, ARHGAP25, SPAG16, ACE, WFIKKN1, RUNX3, SLC5A7, HPGD, HOXA5, AJAP1, PHLDA3, NLGN4X, KCNIP1, CR1, SALL3, FAM163A, CYP2E1, NID2, SUOX, HOXD8, PHPT1, CCDC181, MYF5, LRRC3B, SHC3, ARHGEF7, CTSH, NEIL1, MICALL2, BRD1, DTX1, LHCGR, ZC3H11A, OSM, PCDH8, CYP7B1, FBXO39, NUP155, XCL2, CHRNE, ZSCAN12, CDK14, ANGPTL4, SEC31B, ZNF385A, DCUN1D1, ATP2C1, CENPA, AUTS2, ADIPOQ, C9orf78, TP53BP2, CIMIP1, ST8SIA2, ITGA5, ARMC3, BACE1, STK35, SLC26A5, COL7A1, AQP2, PNMT, GCKR, PRUNE2, NTF3, WIF1, PTPN5, CHDH, FOXG1, FIGN, GRIN2A, KCNAB3, MMP2, ZNF300, HSPA2, BRINP3, CCR10, TRIP13, WFDC1, DISP2, DYNC1I1, SLITRK4, FGD2, PTPRZ1, USP7, BCL10, GPR68, SYDE1, SST, ADAMDEC1, CBLN4, PRKX, NPTX1, FOXD2, STAT4, PON2, GNAZ, CLXN, GDNF, TUBB1, ERVFRD-1, LCP1, SYT10, GGT1, PPDPF, PLPP3, GBGT1, GLDC, PCDH9, SPATA46, PSD4, IL24, ISM2, KCNK9, CHD8, TMEM63A, SFRP4, SSTR2, EGR2, PARP3, LOXL3, ZNF460, ADAP2, KCNA3, CALHM2, TMEM121, AKAP10, SLC6A4, CLDN6, TMEM106A, PRDM4, ATF4, R3HDML, VRK3, FBN1, ZNF135, TIPE2, JUN, ZNF480, SPG7, ALK, USP54, COL15A1, FGF8, GABRA1, SPARC, CTRL, HNRNPUL1, CH25H, B4GALT1, SIX6, B3GLCT, ORC4, PCDHGB4, PDE4A, TLR3, KCNK13, ZNF606, IRX4, KLHL34, ZNF415, PTPRCAP, MFNG, SNAP29, H3C8, ESPN, HTR2C, NKX2-2, SRD5A2, C9orf40, AOAH, WDR24, ABAT, SYT2, GRK3, ECHDC3, FXYD2, CLDN11, ACTN2, SFSWAP, TRPC3, GALNT14, FRZB, SLC2A8, OTOP2, FEZ1, DES, ADAMTS18, ALPK3, B3GNT4, ITGAL, ATP6V0C, EYA4, RAB11FIP4, ANKRD29, ZNF660, TAC3, IMPACT, GPRC5A, ZNF71, SLC5A5, UCHL1, HHIP, ZNF331
